Paper: PMC10765757 (part 4 of 4)
Gene lists read by software from the paper's tables and supplementary files (Rummagene). Names were converted to human gene symbols, whatever the organism studied; row order is not kept.

Column: 12974_2023_3002_MOESM9_ESM.xlsx-shared_and_unique_DEGs-blood_up
Genes (1308): BMPR1A, CCDC158, TMEM156, MTMR8, LGI4, TEX2, ERBIN, CLIC5, EMSY, RPAP1, ROMO1, MCCC1, CHD7, IDI1, TTLL5, FAM110B, PABIR2, MOB2, SLC25A6, CXCR4, EPB42, BBS12, TRMT10A, WDR70, TRAK2, ETV5, ARLN, HELLS, LMBR1, MATCAP2, CENPC, TBC1D15, HSBP1, CCND2, YPEL5, TMEM200B, GET3, BAG1, CEP97, RPLP0, PIAS1, FUNDC2, RMND5A, NCOA1, ECT2, CTLA4, AMN1, CFAP58, MGLL, TBC1D31, MCM8, NUP155, CHUK, SLC22A23, CHEK2, DYNLRB2, CYB5R1, GZMB, USP31, PPP1CB, CCDC28A, TBCEL, HIBADH, PRKCQ, ENTPD7, PPHLN1, NFX1, HMBS, CAPN7, KBTBD8, ANLN, ANP32B, LCOR, SPG11, BARD1, MAPRE2, GPN3, DARS2, MED13, PARN, DUSP11, SEMA4G, KAT2B, CMAS, NUDT21, INO80D, XPNPEP3, THOC2, REEP3, FAM50B, ATRIP, NFATC2, ZER1, TAF4, ISCU, UQCR10, IL10, PTPA, KLRD1, DHRS11, IRS1, DPM1, NBAS, XPO4, PHEX, GK5, SH2D2A, RRP8, RPS26, ZMAT3, RNF14, MAN1A2, ZNF74, PDS5B, CFAP53, CDKN3, SERF2, MAD2L2, AFMID, ATOSB, MRS2, DSTYK, LMNA, ANKH, SNX25, FBXO46, SASS6, TOP3A, DMTN, PLSCR3, G2E3, FOXM1, RPS21, PKHD1L1, UBR2, MYBL2, CDK5R1, PSMC3, RAB44, KCNQ5, HAUS4, KLF1, BTRC, TCP11L2, ANKRD52, JAK3, NT5C3B, REXO5, ST13, KIF11, PTPN11, PSMC6, DNA2, TRAPPC6B, PDLIM1, CNOT6L, TEKTIP1, MATR3, CHEK1, RALBP1, VPS13B, KLHL15, STOML1, KRIT1, ANKLE1, ZNF703, UBE2O, SLC25A38, EFHC2, SERINC4, ERMAP, MTFR1, ZBTB44, RIC1, CLDN20, KLHL12, SCG5, UBE2J2, WDR91, CCDC18, SMARCAL1, TPM1, HERPUD2, SEC62, XPO7, PSMB2, ITCH, RAD23B, ASXL1, HECTD4, ABCB6, TAGLN, ARID4A, WWP1, ATOX1, CAT, GRWD1, CDCA8, DDX39B, XPNPEP1, CNTLN, CCNDBP1, STOML2, CA8, TTC3, NKG7, VAMP5, LEO1, SMCO4, COQ10A, NUSAP1, CHST11, ZMYND8, PCNX4, TPX2, AFF3, SIAH2, AKAP9, LPCAT2, DGKE, SRPK1, NHSL3, RPAP2, FAM53B, NEMP1, RPS10, BANP, AP1AR, CABYR, GABARAPL1, MFAP1, RPL7A, MAST2, ADAMTS6, GAPDH, CLPTM1, TMCC2, ACSL6, MED8, REEP1, PPBP, RNF115, RAB5C, DNAI7, RPS6KB1, JAZF1, AMER2, PHACTR3, EHD4, QSER1, TFDP2, TIPIN, ILK, WBP4, SAMD8, DEAF1, FEM1C, FBXO7, CKAP2, TMEM225B, AGRN, SGO1, SNX13, PCMTD1, AKAP11, BMF, TRMO, ARHGEF12, NUP62CL, MRPS5, CCDC171, PLCL2, MED12L, COX7A1, DDX31, ITPR1, ZNF281, TXNDC15, MAF, RRM1, SLC6A4, EVI5, PRC1, PHAF1, UCP2, SAMSN1, TTK, YWHAH, ZEB1, NDUFB8, PHIP, SLC35F2, ACBD3, ZDHHC21, HAVCR2, ATAD5, BUB1B, CEP83, BRIP1, FBXO48, ATE1, RAPGEF6, CEP55, PITPNM3, EDC3, TMEM68, RCC1, NCAPD2, GPSM2, GNL3, ZBTB20, H2BC5, SENP2, C4orf33, IFT80, CDO1, PTBP2, PMF1, VWA3A, FANCM, ACOT7, SLC4A4, RBM48, PAN2, MMD2, MINDY3, BSDC1, NCAPG, USP7, CFAP44, PSME1, HIC1, UBAC1, WDTC1, CEP135, AMN, TLK1, RGS1, MEIKIN, GLCCI1, CSNK1G1, CREBL2, CEP128, CEP20, CCS, ZFAND4, PPP2R3C, CCDC14, E2F2, RPLP1, SRSF7, PCBP2, HYCC1, LSM12, NCOA3, ZMAT5, ARL4A, GATA1, CREBRF, ZC3H7B, UBE2C, LIMCH1, PPIG, KIF18B, STOM, ANKRD42, CCRL2, RETREG2, ZMYM4, E2F1, HNRNPUL1, SMOX, SYT3, PIM2, PFKFB1, POU2AF1, USP14, PSMD4, PARP3, VDAC3, BUD31, ICAM2, FASLG, XRRA1, PHC3, ZDHHC23, LNPK, CCSER2, CRAT, GPR19, CNOT9, SAE1, CPEB4, ALAD, MAP4K5, EIF3G, CMYA5, NSD2, KLF16, GSTCD, TRIM10, SAMD7, USP44, RHCE, STAU1, RPS20, USP25, DMXL2, FRMD4A, DAAM1, KIF20B, STAG1, VAPA, PPM1K, SS18L2, CEP152, ORMDL3, UBE2R2, USF2, CALM3, ZMYM5, ATAD2, MAPKAP1, CKAP2L, ANKRD17, PDE8A, ZDHHC2, MEST, ENY2, MSI2, ZGRF1, PKNOX1, STAG2, FANCD2, AHI1, TRIM58, TICRR, SMCR8, DPF3, RMI2, FBXW11, DTNA, SLC25A21, RPL37, BUD23, MMUT, LIG4, RPL23A, BNIP3L, ARAP2, NOP56, TECTA, TAF3, NOL10, PARPBP, RBM38, INMT, STAT5B, DLGAP5, SEC13, KATNA1, ZBTB32, YJU2, G0S2, PCMT1, SESN3, RPS19, FAM78A, MED20, GLS, SUPT3H, NCOR1, RPS7, SCFD2, TUBB4B, ZBTB18, NPM3, ZBTB25, PRDX2, FXYD3, MRM1, OSBPL1A, MED25, CCNI, MYL9, AKAP7, CCNB2, CLDND2, USP37, FKBP8, AKAP5, BRD10, ARHGAP12, BBX, NR2C1, NXT2, DNM3, BCL2L11, BID, SRBD1, WAPL, BABAM1, CEP78, C2CD3, H2AJ, CFAP70, MIOX, FANCL, ZSWIM5, NARF, PCED1B, TAL1, CIT, WIF1, KCTD9, DNAJC5, BTAF1, INO80C, CST6, GSPT1, FHDC1, YIPF3, ADISSP, TFRC, DDI2, RPSA, GPR161, IARS1, RNF11, PGAM2, SLC25A40, SHMT2, CENPL, RSRC1, CWF19L2, PTPN4, FDFT1, AP2A2, NME8, HMG20B, HIF1A, ITGAD, RABEPK, BSCL2, SLAIN1, SLC3A2, ZNF800, ITGAV, AGTPBP1, MALT1, CA1, MRPS6, RAB8A, HMGCS1, BLVRB, SLC25A39, DKC1, PQBP1, INTS2, ATG4D, PCSK6, RPS11, TLN2, TRERF1, PKD2, TIGIT, CTPS1, PUS7, PTCD3, AMBN, MACO1, NEDD4L, FBXO11, FAM114A2, MCM2, RMDN1, CENPF, LRRC61, CLASP2, DTX3, NEURL1B, RNF19A, MAP1LC3B, PNPLA2, TNRC6B, CDK19, SOS1, RAD54B, CLDND1, CTSV, PRR11, SLC29A1, NVL, HDAC11, IGFBP4, TOX, GSTK1, PRPS2, ARL2BP, PCID2, PPP1R16B, E2F4, LMO2, NF1, KLHL36, TESPA1, NFE2L3, FAF1, CUL2, CLCF1, DHRS3, TMX1, SCAI, RPL8, PTPN3, MYO18B, UROS, NSMCE4A, LY75, SLTM, KCTD17, CKB, GPR155, BIRC5, AKR1B1, SLC7A11, SSBP2, SLC14A1, HEXIM2, LMAN2L, PCDHGA6, UGGT2, METTL17, CFAP36, HORMAD1, CEP295, HHLA2, ZNF654, PAN3, HBM, DNAH12, CENPH, URGCP, THAP12, CENATAC, SUGT1, ARID4B, SUGCT, MELK, TERF2IP, ATL2, CALD1, FNBP1L, CCNB3, FAM204A, ZC3H8, ASXL2, FAM167A, SCLT1, OST4, SH3BGRL3, KCTD13, UBXN2B, CUL4A, ICOS, AMIGO2, MINDY4, RAD50, KCNG3, LARP1B, TAX1BP1, EIF3A, CENPU, SPTB, JOSD2, ADIPOR1, CFAP91, METTL1, PLK4, TJP1, MOXD1, DNAJC8, NUBPL, HIRA, LMLN, STMP1, RNF111, ALMS1, RNF123, SETDB2, TRPM7, CEP162, CDCA2, SLC22A4, SPINK4, FBXW7, STRADB, UBAP2, HLCS, C21orf91, UBQLN2, EZR, PLEKHB2, WNK1, ILKAP, TDRD3, P4HA3, PTPN22, RPL6, NUGGC, ZNF532, CNKSR3, XK, FBXO4, ASH1L, PEX26, PIBF1, THUMPD2, BABAM2, CENPI, YOD1, TNFSF4, EIF3F, QTMAN, CBX4, PLEKHN1, ENAH, DCAF12, MIS18BP1, ART5, USP53, RBX1, PSMD13, TTC7B, TMEM74, PKN2, TMEM63B, RNF10, TNFAIP8, FBXO30, HEG1, GABARAPL2, BDP1, TTLL8, RPS5, TTLL10, PRMT5, TMEM11, RBM6, LAMA3, APOO, ZRANB1, HMCES, ATP5IF1, IDH2, RHOT1, YPEL1, CRYBA4, ZC3H18, SLC39A2, PSMB10, SMC4, PSEN2, PPP2R5C, CENPE, LARP4, WDHD1, TOP2A, RACGAP1, COX8A, ELMO3, CCDC81, STAM2, AFG1L, PMVK, CLHC1, TRIM59, C9orf40, PRKCA, PRF1, PPME1, ST7L, PEF1, ABHD17B, KLRK1, RPRD1B, SLC4A1, RSF1, ZMAT2, REV1, DRAM2, DDAH1, RPLP2, KMT2C, FANCB, ATXN7, SDE2, PRIM1, UROD, OBI1, NDUFV2, RC3H1, SUZ12, RABEP1, SMARCC1, RPL10, AASDHPPT, SENP7, RAD23A, SYNE3, RBM12, DHX8, ADD2, PWWP3A, RICTOR, EIF1B, TTBK2, DHRS4, TBC1D1, ZBTB39, HIPK1, NCKAP1, SYTL3, ORC2, VPS50, TIMMDC1, BLK, CDYL, POLR2K, CDC27, PRXL2A, MRPS27, NR4A1, TMCC3, MASTL, NR4A2, OTUD5, STN1, NME4, HDLBP, SAXO6, MPHOSPH9, PPP1R10, CELF3, SMAD4, DLG3, TMPPE, PPA2, YEATS2, RSPH9, LAPTM4B, SNRPD2, MLLT1, EIF3D, MYO1A, ZFPM1, ASPM, RAB3GAP1, ZNF280C, RAD18, SNX3, ARHGAP23, RPL35A, NAAA, RASAL2, STXBP3, LY6E, MEPCE, DMAC2L, VOPP1, PET100, MCF2L2, LRBA, DPF2, DHTKD1, SUCO, CBX3, SEC61A2, KIAA0586, SOX6, DYRK3, NFIX, KIF4A, CCDC42, CRY2, RPS6KA6, CYB5A, CKS1B, ARL13B, OXCT1, RPS12, KIF15, BCL2L1, EZH2, ZNF292, CAPN5, GABARAP, SDHB, SELENOK, OGDH, FZR1, SEC31B, TEX10, MTA3, RRP15, USP13, REXO2, GARRE1, RAB18, CRTAM, RPS2, MAD2L1BP, C6orf62, CFI, PRPF40A, ORC4, FAM32A, MMRN2, TSPO2, IQUB, MPHOSPH10, MYBL1, SACS, CLIC4, DMTF1, GYPC, CENPK, CCDC66, FBXW4, EXOG, MACIR, HMMR, SETBP1, SLC30A6, SLFN14, POU2F1, DENND5B, KIF14, KATNBL1, NCAPG2, KPNA3, KRAS, ATF7IP, REPS1, CEP192, SLC37A3, NEMF, UCHL5, MKRN1, RBL1, GAS2L1, TNNI1, PARVB, DISP1, XRN1, ZC3H6, APBB2, TUBD1, JAG1, TENT2, COL4A2, YPEL4, TASOR2, GRIPAP1, FOXO3, HBS1L, BUB1, PLEKHF2, FTL, RRM2B, GUF1, NDFIP2, TP53INP2, ORC1, DTL, SMC2, UBXN6, CENPN, RPL35, CHAC2, SLA2, COBLL1, TRMT10C, TSKU, FECH, MINPP1, PGAP1, ACADL, ZNF713, KPNA1, CEP63, USP8, METAP2, BBS9, B3GALNT2, ZCCHC2, DLC1, RPS28, NUP35, TRAF4, CDKL2, CDYL2, AZIN1, MTBP, NDC80, WRN, ZBED1, BCAS3, SIRT1, COPG1, GFI1, ALDOC, IFRD2, BIRC6, SC5D, MAP7, CDK1, ZNHIT1, HOMER1, HELQ, METTL13, TIMP3, ARK2N, RPL26, TBC1D4, UBL7, CDKN2C, GNLY, NFE2, SPTA1, DZIP3, TESK2, CDR2, BPGM, ENDOD1, PM20D2, WDR76, SOCS2, DOCK10, IL12RB2, EAF2, RAB14, DNAH2, AGGF1, CALCOCO2, FBXO8, ZBTB1, CAPN11, MCOLN2, PODXL2, LEMD3, CXorf38, KIF23, DLGAP4, PMS1, C11orf65, BEND7, IFNLR1, HIKESHI, SLF1, KDSR, NDUFAF6, GSDMB, CA2, TMEM238, CHD2, ZAN, PKLR, MARCHF2, PPP6R3, TGFBR3, WDR26, AKT2, DOCK9, AIDA, MBNL3, SLC16A14, RHAG, EFHC1, POLA1, LSM3, JMJD1C, TRPV5, METTL5, PTPRG, CSPP1, ACTA1, MTFMT, ZNF236, PPM1B, BFAR, EVL, BICD2, SLC9A9, GLRX5, OAZ1, NCOA4, RPL12, MIER1, JCAD, ELOB, PINK1, DOCK7, TLCD4, UFC1, MAP3K20, TUBB1, ZFHX3, COX6A1, NAA15, PICALM, JADE2, ATP7B, FAM185A, FAM178B, AMZ2, PYCR1, SMC3, AQP1, FGFR1OP2, ASPH, FAM234B, YAF2, CDC42BPA, S100PBP, ISCA1, DNAJB2, ZCWPW1, RUNDC3A, POLH, CDK13, RPS17, MRPS11, SHF, CCDC150, TMEM263, KIF18A, CFAP20DC, CCDC126, FOXK2, EPB41, PSMF1, NPTN, LAMC1, CD82, TMEM59, IFI6, SLC30A4, RASGEF1A, RAB3IL1, ADAMTS12, HSPG2, FOXI1, SHOC2, CD86, SGO2, ASPN, TUBA4A, YTHDC2, PGM2L1, CRADD, VRK1, SHCBP1, SORT1, TENT4A, SLIRP, LARP1, HCFC1, MTHFSD, ECPAS, DIAPH3, RNF157, LIN54, RRAGB, FAM117A, RAD51C, RPS14, TCF4, PHACTR1, C5orf34, MALSU1, CPNE1, SYCP2, CENPP, FCHO2, ERFE, NDE1, AK3, NTAN1, R3HDM1, HEXIM1, FOXN3, FRMD4B, RANBP10, RB1, HLTF, CDH13, MBOAT2, MYO9A, MOCS1, BLM, AP2B1, PPEF2, SPAG1, WBP2, PIP4K2C, GSTO1, CCDC122, RPL28, DCP2, SMCHD1, CD38, NEK11, KLHL17, TP73, HSPA4L, PTOV1, SEPTIN7, RORA, U2AF1, CAB39L, GAS2L3, TEX14, RPL11, TLCD1, UXS1, ATP4B, FAM228B, HAUS6, DHX9, COX7A2, RANBP9, ZC3H14, RTKN2, POLR2F, POLQ, TNFRSF18, KNTC1, SLAMF6, PARD3, PPM1A, ZFAND6, TUBB2B, MPDZ, NUP205, RPL38, SQLE, MAP4K1, RANGAP1, BRCA1, LPIN1, TUBB2A, SKOR1, RPL36, RC3H2, PDPK1, ELL3, CDON, ANKDD1B, RNF114, SNX15, SMS, NHEJ1, HBQ1, BCL2L13, DEPDC1, CGRRF1, FIS1, ITGA5, DYNLL1, TEX9, ZC3H12D, NDST3, CNIH3, H3-3A, MIPOL1, PPIL4, LIN9, HEBP1, SOCS7, YPEL3, KIFC1, TMF1, MASP1, AIFM1, HP1BP3, IGFBP7, INTS8, PSMD11, R3HDM4, AP2M1, EIF2AK1, SULT1C4, EIF3H, BRAF, KMT2A, DDB1, STX1A, BORA, IMPG2, DDX50, TANC1, BRWD1, ADGRL3, ACACA, SANBR, MCUR1, KAT2A

Column: 12974_2023_3002_MOESM9_ESM.xlsx-shared_and_unique_DEGs-kidney_up
Genes (869): UAP1, SEC24A, HMGN1, TIPE1, SDCBP2, RAF1, ECEL1, RNF24, SP110, UBALD2, OCIAD1, MMP8, CYSTM1, PLIN3, PPP1R13L, TTC23, STK3, COL4A1, LLGL2, MYBPH, HTATIP2, SRM, GEM, SOX9, AGER, CERS4, ANAPC10, SLAMF7, RBP5, NEURL3, DPP3, TNFSF13B, STK10, GLRX, IKZF4, MCCD1, TNIP1, RUFY3, DNAJB5, SARAF, ST14, SURF4, BMP1, BCL10, SLC1A2, CRELD2, NSDHL, THAP2, SELENOS, VMO1, ITGB1BP2, CCL22, MYD88, ACKR4, CPNE9, DEPDC7, MCTP2, DNAJB11, SEMA3C, RRBP1, LAPTM4A, STX6, ACVR1, SAFB, SACK1A, BMP2K, CALM1, BRD2, SLC17A8, TBC1D8, GPR108, OSER1, LRAT, CTRL, ISG20L2, RNF183, CRELD1, FYB1, S100A8, CDC42EP4, NGLY1, SIAH1, ATXN2L, SLC25A17, ALCAM, WAC, TMEM63A, SLC6A8, RUNX1, BCAP31, METTL3, HSPB8, BAX, MAP3K2, PGCKA1, EXOC3L4, BCAR1, PFDN2, PLIN2, AHRR, LIMK2, ILF2, HHIP, TEC, SLC37A2, SH2D3A, RAB9A, SPATS2, ARHGAP8, ALB, MOSPD2, PATL1, DAPP1, CTRC, LSMEM1, SERP1, ZBTB38, PDIA4, CDC14A, TMPRSS2, MRTO4, GLA, TRIB2, GOLM1, E2F3, SLC1A1, ZSWIM6, MSX1, P2RY6, CPNE8, ZNF593, KCNK1, FGF7, XKR8, RHEBL1, GTPBP4, ARHGEF2, GFPT2, PHC2, AMBRA1, SVIL, PTGIR, DDA1, HSD17B11, G3BP1, PALM2AKAP2, TULP2, LYAR, SLC51A, MTA2, TXNDC12, RALGAPA2, LRCH1, HSP90B1, PLEKHA4, PPAT, VPS29, SCARB1, LRRC4C, IER5L, HMGA1, CACHD1, VDR, DOP1A, GOSR2, DSE, SRPRA, PGRMC1, RHBDF1, MTF1, RB1CC1, ASPHD2, IFNGR2, AOC2, STX3, KAZN, TRAF3IP2, SLC19A2, TNFAIP2, IL27RA, APIP, C14orf119, RFC2, NFE2L2, SNX33, MAP3K13, TRIM38, ZFAND3, ETV3, ENPP3, STK40, CREB3L4, LPGAT1, PTPN14, PAM, ACSL1, ARL8A, P4HA1, SLC4A7, PELI1, ETF1, PTPN12, CRTC2, KLF5, LGALS8, DDX24, ENC1, LUZP1, HRG, ADAMTS3, SIRAL1, DNAJC3, SNN, DERL1, PSMD14, ENPEP, RGL1, PDLIM5, ZPR1, ARRDC4, GLTPD2, PSMA1, CRYBG1, CREB3, ELL, CH25H, RBPMS, PTPN2, ALDH2, ZFYVE19, EIF4E, ACSL4, PACC1, HM13, CCNB1IP1, ICAM5, ZMIZ1, ZNF462, PI4K2B, PSMA6, ITPRIP, LOXL1, BCL6, RP2, STEAP4, MPZL2, PARM1, ELF3, LAMP2, CD68, SLC39A8, IDO2, FGG, RAC1, ZMYND15, SLC5A6, F11, ZDHHC5, RASD1, ZNF326, SLC30A1, PANX1, EDEM1, DUSP1, IL1RAP, STEAP3, SMURF1, TTC39A, PRKX, CX3CL1, ZFP36L2, ALOX15B, MYLIP, KREMEN1, EIF4G1, TIPARP, TM4SF20, CDC37L1, OLFM4, MPZL3, TRIM34, PLA2G2D, PAPLN, RYBP, SQSTM1, EMG1, FNBP4, TCF20, RIPK3, JAK2, RBM4, TRAF6, NIFK, SNRPD1, PDHX, TAPBPL, APOA4, C1RL, S100A12, PRNP, ATG5, CAPNS1, VEZF1, NT5C2, SLC44A4, IL11, FLVCR1, SOAT1, FOXJ3, PTPRK, IKBKE, SF1, TLR3, PTX3, ADAM9, BTG3, FJX1, CHI3L2, AGPS, MRAP2, AGR2, PDPN, MISP, EDN1, ARF3, LGMN, SPINT1, POU2F2, SLC11A2, BNIP5, CHSY1, EML4, CLDN4, JAK1, C1R, PDIA3, ZNF598, CD9, EIF4A3, ACKR3, SIX1, SHISA5, TOX4, HS6ST1, IL6ST, SNRPC, DUSP22, GDPD5, CSTF3, PSMB4, ERAP1, IL33R, PRSS22, SERPING1, SLC2A8, CRTAC1, KMT5A, NOXRED1, MBD2, SHB, MMP25, SMAP2, ELP5, CAPZA1, WFS1, CRHR1, SAMD4A, CDK2AP2, BSPRY, GFI1B, ETV6, C3, CDC40, SRR, RGS4, PPP1R9B, TNFRSF9, NIPAL1, TRAM1, CHTOP, TMBIM6, GPR39, KDM3A, CCNK, DBNDD2, NDUFB6, CNDP2, MBNL2, PRDM2, CNIH4, MSRB1, TAPT1, GTF2B, ENPP6, EFHD1, IGSF3, MARVELD3, PXK, SNX9, SLC16A2, CARD19, RGS2, PTMA, DNAJC7, PCOLCE2, MAPK1IP1L, HS3ST6, MOB3A, RFK, LRRN3, SEL1L, PPP2R5B, RNFT2, SEPTIN11, NPC1, SMPDL3B, RALY, CSRP2, PLPP3, PWWP2B, DESI2, ELK1, TACC2, TOPORS, SBDS, CTSC, LRRC59, DPH3, DLG5, MTNAP1, ELF4, UBE2D1, CANT1, PLXNB2, FAABTP, IL27, SEMA6A, DNAJC13, EVA1A, PDCD6, VGF, PFKFB2, CEBPG, IFRD1, GCLC, TAF8, ARRDC3, IRF7, SPPL2A, PPIF, PAICS, SLC3A1, KDM5C, ZC3H12C, XPO6, IL1R1, SUCLG2, RBM14, PCF11, SSR3, NFYB, KHNYN, SH2B3, RAP2B, NOD2, POLR3E, CCDC190, ELOVL5, PIK3AP1, ATP13A3, IKBKB, SPTLC2, ENO1, CRY1, ITGA3, RARRES2, VKORC1L1, LIF, RBP7, ZNF385B, TES, C3orf52, NOLC1, SFPQ, JAML, SLC25A30, TM9SF3, HK2, CDH1, PAK4, DUSP8, PXYLP1, ERP44, SLC27A2, PLGRKT, OSGIN1, MIDEAS, NETO2, ZNF394, UNC93B1, TRPV6, SRSF1, PLA1A, ACVR1B, EXT1, ITGB6, ACO1, LBP, YPEL2, PPP1R18, CPB2, IPO5, FA2H, VASH1, TNFRSF12A, CCNT1, RNF6, SLC2A6, CTSH, CDCP1, FAM3C, ANKRD22, ZNF354A, YAP1, RALA, CPEB2, SEPTIN12, LRRC73, KCTD3, PIGR, FICD, TNFSF15, PRKAB2, LCN2, EREG, TTC17, PLEKHG2, SHC1, SCAF4, SLC10A2, SALL1, USF1, ARPC1B, CRYAB, GREB1, MARS1, MAB21L3, DUOXA2, KPNA4, SARNP, SPATA2, GNG4, MSC, GPNMB, RCAN1, POLR3D, GNL2, TSPAN6, SGMS2, PREB, PABPC1, MACF1, RND3, EFNA1, MAMLD1, SPRY1, KCNJ14, DNAJB9, SLC45A3, KLHL5, WDR83, HPX, SERPINH1, SLC2A12, RHOC, CFB, POPDC3, AFAP1, POLI, APOC3, ACSS1, KLF7, B3GNT5, CDC37, DDX23, HSD17B7, SEMA4D, SLC1A4, SOWAHB, NDRG1, DDIT4, IFI30, MAP7D2, CCT2, TNFRSF17, TGM1, MID1IP1, TLR2, STK35, SERPINF2, KLHL35, TCP11L1, GRAMD1B, C1S, DPH5, PISD, RANBP2, UBR4, SH3KBP1, ZFP36L1, CREB1, SLC39A1, RBP4, LASP1, MGAT4A, LAMC2, GUCY1A1, TRNT1, S100A10, CFTR, ADAMTS5, CALHM6, MAP2K1, HERPUD1, NONO, YWHAE, GINM1, RAP2C, KIDINS220, SPP1, RPN1, FMO4, LRATD1, ARHGAP10, TFCP2L1, TXNL1, KLHL29, KBTBD2, PRRG4, ME1, HUNK, TJP2, MANF, POLB, TP53BP2, CRISPLD1, ETNK1, DDX5, NDUFA6, PDGFC, TTC31, SPCS2, MGST1, EEF1A1, NSMCE2, DEDD2, CHMP4B, B4GALT5, SSH2, DIO2, RETREG1, KRT8, MICALL2, YARS1, LBH, MLKL, PPP4C, HNRNPU, DNAJB12, IRF6, OLR1, FGB, PRLR, FAM3B, THBD, ARHGEF5, MMP1, TFE3, MKLN1, ATF5, MOCOS, DNAJC1, PHLDA2, CCNC, OAF, CFLAR, KCMF1, PDIA6, ZFYVE21, TNC, HS3ST3B1, TPMT, SPIDR, SMAD1, SOX4, DST, DNAH17, AGT, DNAJA2, POLA2, AMMECR1, GBGT1, PFN1, FZD6, ANGPTL4, ARHGAP42, LRRFIP2, PLEKHG6, AGFG1, DENND2D, UBAP1, ADGRE5, CEMIP, ABHD3, GSK3B, BRPF3, S100A2, PLCXD2, TTPAL, EHF, TDRD7, TUFT1, MACC1, C11orf58, NR3C1, GPD2, TMEM33, SEC23B, MFGE8, GATAD2A, DERL3, TUBA1B, TNFRSF21, DDX21, HNRNPH1, DYNC1H1, MBNL1, HS3ST1, STAP2, BZW2, ADGRG1, UBE2Z, SLC6A12, NOP2, EPCAM, DLL1, SCD, SEC61A1, CBFB, PCNX1, SACK1F, TLNRD1, LIPH, CCDC9, CASP6, RHOV, RAB5B, BMPR2, SSBP4, VMP1, SPINDOC, CLMP, REC8, CFP, CASP3, IFT25, SYTL4, SLC27A5, DNTTIP2, UPP1, PIK3CA, TIRAP, STXBP6, IFNAR2, PRICKLE2, ITGB8, GSKIP, LRP10, SECISBP2, EPOP, ZFAND5, SENP1, ZNRF1, SMG7, KIAA1217, SDC1, PRPH, MRPS33, GPRC5A, ATF6, EBI3, CEP170B, CHRDL2, TARDBP, DDHD1, RALGDS, NFKBID, SLC34A2, FRMD6, CCDC120, DOT1L, ATP2A2, ARPC5L, AUTS2, SCARB2, GDF15, MEX3C, SACK1B, MTAP, CLCA2, TMEM252, FZD9, HYOU1, MCL1, EIF4EBP3, RNF2, PRKAR1A, WTAP, SFT2D1, RAB27A, CCL19, CLDN2, PTP4A1, MMP7, ZFHX2, CDH16, DUSP6, RASSF9, AKAP10, DRAM1, KLF6, RRAD, HNRNPM, HNRNPK, EIF4A2, SLC2A2, HSPA1L, F11R, SEC63, PRRX1, DPP4, SLC16A10, TXNRD1, PPP2R2A, ACKR2, SLC30A7, VWCE, EEIG1, SPRED3, WSB2, BRIX1, NOS2, SRP54, CHI3L1, ADAMTS8, SPRING1, PTBP1, IP6K2, EIF6, ZFYVE27, ABHD2, STT3B, LAMB1, TGIF1, NPM1, IPO7, LDLR, RARB, ST7

Column: 12974_2023_3002_MOESM9_ESM.xlsx-shared_and_unique_DEGs-brain_up
Genes (88): KCNS3, EMP1, HS6ST2, GZMM, ATP2A1, OSBP2, LOXL4, PLAU, LASP1NB, FAM167B, AKR1D1, HS6ST3, TGFB3, NRAP, SMIM3, EGR3, VPREB3, SLC26A11, NYNRIN, NAB2, TKTL2, SCRT2, KCNK3, SACK1C, RUNDC1, SCN2B, OLFM3, SNIP1, HPN, HECW2, CPA6, ERRFI1, ARC, VASH2, PLEKHA8, UBE2G2, SLC45A4, SLC24A4, HR, PREX1, TMEM169, EVC, RHOBTB2, SHROOM4, DLK1, TMPRSS13, CRYBB3, KPNA2, EPHA10, SHH, MAK, SPRY4, MTCL1, OSBPL3, CCDC134, TM4SF1, SH3TC1, SEMA3F, DLST, CABP7, ARSI, ARHGEF3, NR1D1, SCRT1, SNAI2, LAMP5, CD3D, KHDC4, COX10, SLC22A5, TMEM132A, FGFR3, RIPK4, TMEM184B, LOXL2, CNGA4, RIN3, SUSD4, RAX2, COL26A1, PLAT, PEG3, PSD2, INTS7, EID2, SLC6A1, GJA4, CCN1
